Gene lists read by software from the paper's tables and supplementary files (Rummagene). Names were converted to human gene symbols, whatever the organism studied; row order is not kept.

Genes (548): AEBP2, AFF3, AFF4, AHR, AICDA, AIRE, AR, ARID1A, ARID3A, ARID4B, ASCL1, ASCL2, ASH2L, ASXL1, ATF2, ATF3, ATF4, ATF7, ATF7IP, ATOH1, ATRX, AURKB, AUTS2, BACH2, BATF, BATF3, BAZ1B, BCL11B, BCL6, BHLHA15, BHLHE40, BHLHE41, BMAL1, BMI1, BRD2, BRD4, BRD9, BRDT, BTAF1, CAPG, CBFB, CBX2, CBX3, CBX5, CBX6, CBX7, CBX8, CDK7, CDK8, CDK9, CDX2, CEBPA, CEBPB, CEBPD, CEBPE, CEBPG, CHD1, CHD2, CHD4, CHD7, CHD8, CHRM2, CLEC4F, CLOCK, CREB1, CREBBP, CRTC2, CRX, CRY1, CRY2, CTCF, CTCFL, CTNNB1, CTR9, CUX2, CXXC1, DAXX, DDIT3, DDX21, DGCR8, DICER1, DLX3, DLX5, DMC1, DMRT1, DMRTB1, DNMT3A, DNMT3B, DPF2, DPPA2, DPY30, E2F1, E2F3, E2F4, EBF1, EBF2, EED, EGR1, EGR2, EHF, EHMT2, ELF1, ELF4, ELF5, ELK1, ELK3, ELL3, ELOB, EOMES, EP300, EP400, EPOP, ERCC3, ERF, ERG, ESR1, ESR2, ESRRA, ESRRB, ETS1, ETV2, ETV4, ETV5, ETV6, EZH1, EZH2, FEZF2, FGFR1, FLI1, FOS, FOSB, FOSL2, FOXA1, FOXA2, FOXA3, FOXD3, FOXF1, FOXG1, FOXK1, FOXL2, FOXO1, FOXO3, FOXP1, FOXP3, GABPA, GATA1, GATA2, GATA3, GATA4, GATA6, GFI1, GFI1B, GLI1, GMNN, GPS2, GRHL2, GRHL3, GRIP1, GTF2B, GTF2E2, GTF3C1, H1-0, H2AX, H2AZ1, H3-3B, HAND2, HCFC1, HDAC1, HDAC2, HDAC3, HELLS, HES1, HEXIM1, HEY1, HIF1A, HIRA, HLF, HMGA1, HMGA2, HNF1B, HNF4A, HNF4G, HNRNPU, HOXA13, HOXA9, HOXB4, HOXB5, HOXC9, HOXD11, HOXD13, HRAS, HSF1, HSF2, IKZF1, IKZF2, IKZF3, ING1, INO80, INSM1, IRF1, IRF2, IRF3, IRF4, IRF7, IRF8, ISL1, JARID2, JMJD6, JUN, JUNB, JUND, KANSL3, KAT2B, KAT5, KAT8, KDM1A, KDM2A, KDM2B, KDM3A, KDM4A, KDM4B, KDM4C, KDM5A, KDM5B, KDM5C, KDM6A, KDM6B, KLF1, KLF15, KLF3, KLF4, KLF5, KMT2A, KMT2B, KMT2C, KMT2D, LDB1, LEF1, LEO1, LHX2, LHX3, LHX6, LMO2, LYL1, MAF, MAFA, MAFB, MAFF, MAFG, MAFK, MAPK8, MAX, MAZ, MBD1, MBD2, MBD3, MCRS1, MECP2, MED1, MED12, MEF2A, MEF2C, MEF2D, MEIS1, MEN1, METTL3, MITF, MLLT3, MORC3, MSL1, MSL2, MSX1, MTA2, MTF2, MTOR, MXI1, MYB, MYBL1, MYC, MYCN, MYF5, MYOD1, MYOG, MZF1, NACC1, NANOG, NCAPD3, NCAPH2, NCOA2, NCOR1, NCOR2, NELFA, NELFB, NELFE, NEUROD1, NEUROD2, NEUROG2, NFATC1, NFATC2, NFE2, NFE2L2, NFIA, NFIB, NFIL3, NFYA, NFYB, NFYC, NIPBL, NKX2-1, NKX2-2, NKX2-5, NKX3-1, NKX3-2, NKX6-1, NOTCH1, NPAS3, NPAS4, NR0B1, NR0B2, NR1D1, NR1D2, NR1H2, NR1H3, NR3C1, NR4A1, NR5A1, NR5A2, NR6A1, NRDC, NRF1, NSL1, NUCKS1, NUP153, OGT, OLIG2, ONECUT1, ONECUT2, OSR1, OTX2, PARP14, PAX3, PAX5, PAX6, PAX7, PAXIP1, PBRM1, PBX1, PBX3, PCGF2, PCGF6, PDX1, PER1, PER2, PHC1, PHF19, PHF5A, PHF6, PHF8, PHIP, PHOX2A, PITX1, PKNOX1, POLR2A, POLR2B, POLR3A, POLR3D, POLR3G, POLR3GL, POU2F1, POU3F1, POU3F2, POU3F3, POU5F1, PPARA, PPARG, PPARGC1A, PRDM1, PRDM13, PRDM14, PRDM15, PRDM16, PRDM4, PRDM5, PRDM9, PROX1, PTF1A, RAD21, RAD23B, RAD51, RAG1, RAG2, RAP1A, RARA, RARB, RBBP5, RBFOX2, RBPJ, RBPJL, RCOR1, RCOR2, RELA, REPIN1, REST, RFX1, RFX2, RFX3, RFX6, RNF2, RORA, RORC, RUNX1, RUNX2, RUNX3, RXRA, RXRG, RYBP, SALL1, SALL4, SAP130, SAP18, SATB1, SETD1A, SETDB1, SF1, SFMBT1, SHOX2, SIN3A, SINHCAF, SIRT1, SIRT6, SIX2, SIX4, SMAD1, SMAD2, SMAD3, SMAD4, SMARCA4, SMARCA5, SMARCAD1, SMARCB1, SMARCC1, SMARCC2, SMC1A, SMC3, SMCHD1, SOX10, SOX17, SOX2, SOX3, SOX4, SOX9, SP1, SP7, SPI1, SPIB, SPIN1, SPNS1, SRC, SREBF1, SRF, SRSF2, SS18, STAG1, STAG2, STAT1, STAT2, STAT3, STAT4, STAT5A, STAT5B, STAT6, SUMO2, SUPT5H, SUZ12, TAF1, TAF10, TAF12, TAF2, TAF3, TAF7L, TAF9B, TAL1, TBP, TBX19, TBX21, TBX3, TBX5, TCF12, TCF3, TCF4, TCF7, TCF7L1, TDG, TEAD1, TEAD2, TEAD4, TEC, TERF2, TET1, TET2, TFAP2A, TFAP2C, TFAP4, TFCP2, TFE3, TGIF1, TGIF2, THRA, THRB, TLX1, TMPRSS4, TNFSF11, TOP1, TOP2A, TOP2B, TP53, TP63, TRIM28, TRIM33, TRIM63, UBTF, USF1, USF2, USP16, UTF1, VDR, WDR5, WIZ, WT1, XBP1, YAP1, YY1, ZACN, ZBTB16, ZBTB17, ZBTB2, ZC3H11A, ZFAT, ZFP57, ZFPM1, ZFX, ZIC1, ZIC2, ZKSCAN1, ZMIZ1, ZMYND8, ZNF143, ZNF384
Column: elife-66909-supp5.xlsx-TFs_regulate_up_DE_genes-TF; elife-66909-supp5.xlsx-TFs_regulate_down_DE_genes-TF
Caption: (Hdac) and demethylase (Kdm) families, and Ctcf, were also enriched (Figure 4—figure supplement 1, **Supplementary file 5**)  List of transcription factors and chromatin regulators that bind at cis-regulatory regions of the differentially expressed genes in P39 Dnmt3a conditional knockout (cKO)

Paper: PMC9170249
